Paper: PMC9218211
Gene lists read by software from the paper's tables and supplementary files (Rummagene). Names were converted to human gene symbols, whatever the organism studied; row order is not kept.

Column: fpsyt-13-930985.nxml--Variables
Caption: the ROC analysis to confirm a precise threshold for various inflammatory cytokines forecasting depression. **Table 2**  Performance of depression prediction using inflammatory cytokinesIL-6TNF-αCRPIL-6 + TNF-α + CRPIL-1IL-18IL-4IL-10AgeBMI
Genes (6): IL10, CRP, IL1B, IL6, IL18, IL4
